Gene lists read by software from the paper's tables and supplementary files (Rummagene). Names were converted to human gene symbols, whatever the organism studied; row order is not kept.

Genes (26): AKT1 CDKN2A CDKN2B CNOT3 FLT3 HDAC5 IDH1 KRAS LCK LEF1 LMO1 LMO2 MAGEC3 MEF2C MLH3 MYC NOTCH2 NOTCH3 NSD2 TENM2 TET1 TLX1 TLX3 TP53 TYK2 ZEB2
Column: 12885_2019_6209_MOESM7_ESM.xlsx-Sheet_1-Unnamed_0; 12885_2019_6209_MOESM7_ESM.xlsx-Sheet_1-Unnamed_1
Caption: them, five genes are in the list of most frequently altered ones in T-ALL (FBXW**7**)  Additional file 7: Table S7. Genes without pathogenic mutations but significantly deregulated included in the list of most frequent altered genes

Genes (92): ABCA4 AHNAK2 ANTXRL APOL4 ASAP3 ATXN2 AUNIP CACNA1E CAMP CAPN1 CFAP54 CFHR3 CKAP2L CLEC18B COL1A2 COLGALT2 CPA4 CPAMD8 CPS1 CSF2RB DACT2 EFCAB3 EMP1 ETV4 EXD3 FAT1 FAT2 FAT3 FBXW7 FCGBP FCGR2A FMO2 FOLR3 FOXO3 GAL3ST4 GARIN4 GGN GMEB1 GPD1 HIP1 IRGC KIAA1671 KLF15 LIF LIPI MIA2 MISP MROH8 MT1M MUC17 MUC3A NCF2 NEK3 NRDC NRIP1 NYAP1 OLFML1 PABPC3 PHF6 PKP2 PKP3 PLCL1 PPP1R26 PPP2R1B PRUNE2 PSME1 PTPN14 PTPN7 PTTG2 QTMAN RAB40A RNF17 RPL3L SCRN2 SEL1L3 SERPINB10 SHISA5 SLC26A11 SLCO4A1 SPATA31H1 SSTR4 STYXL2 SUSD2 TBC1D32 TFR2 TMEM240 TRAP1 UGGT2 UMAD1 XKR9 ZNF302 ZNF717
Column: 12885_2019_6209_MOESM4_ESM.xlsx-Sheet_1-Unnamed_0
Caption: Cross-talk between exome and transcriptome data revealed 9**4**  Additional file 4: Table S4. Results of crossing exome and transcriptome data

Genes (91): ABCA4 AHNAK2 ANTXRL APOL4 ASAP3 ATXN2 AUNIP CACNA1E CAMP CAPN1 CFAP54 CFHR3 CKAP2L CLEC18B COL1A2 COLGALT2 CPA4 CPAMD8 CPS1 CSF2RB DACT2 EFCAB3 EMP1 ETV4 EXD3 FAT1 FAT2 FAT3 FBXW7 FCGBP FCGR2A FMO2 FOLR3 FOXO3 GAL3ST4 GARIN4 GGN GMEB1 GPD1 HIP1 IRGC KIAA1671 KLF15 LIF LIPI MIA2 MISP MROH8 MT1M MUC17 MUC3A NCF2 NEK3 NRDC NRIP1 NYAP1 OLFML1 PABPC3 PHF6 PKP2 PKP3 PLCL1 PPP1R26 PPP2R1B PRUNE2 PSME1 PTPN14 PTPN7 PTTG2 QTMAN RAB40A RNF17 RPL3L SCRN2 SEL1L3 SERPINB10 SHISA5 SLC26A11 SLCO4A1 SPATA31H1 SSTR4 SUSD2 TBC1D32 TFR2 TMEM240 TRAP1 UGGT2 UMAD1 XKR9 ZNF302 ZNF717
Column: 12885_2019_6209_MOESM4_ESM.xlsx-Sheet_1-Unnamed_1
Caption: Cross-talk between exome and transcriptome data revealed 9**4**  Additional file 4: Table S4. Results of crossing exome and transcriptome data

Genes (5): FAT1 FAT2 FAT3 FBXW7 PHF6
Column: 12885_2019_6209_MOESM5_ESM.xlsx-Sheet_1-Unnamed_0; 12885_2019_6209_MOESM5_ESM.xlsx-Sheet_1-Unnamed_1
Caption: exome and transcriptome data revealed 94 genes that exhibited pathogenic mutations and significant deregulation (**5**)  Additional file 5: Table S5. Genes included in the most frequently altered ones in T-ALL

Genes (5): CTCF FBXW7 JAK1 NOTCH1 WT1
Column: 12885_2019_6209_MOESM1_ESM.xlsx-Hoja1-Unnamed_2
Caption: of PCR-amplified fusion sequences were performed with the specific primers indicated in Additional file **1**  Additional file 1: Table S1. Primer list. Description of primers required for Sanger sequencing

Genes (114): ACAA1 ACAT1 ACSM2A ACTR5 ADSL AJM1 AKAP13 AKR1B15 APOL6 ARMH4 ASL AUH BOLA2 BPTF C1QTNF6 CALCOCO2 CBR4 CCDC137 CCDC144A CCDC169 CCDC18 CHAD CIRBP CTBS DHRS1 DUS3L EHBP1L1 EMC3 EXOSC3 FBXO25 FCRL5 GAL3ST4 GALT GANC GPR158 H4C8 HACL1 HP1BP3 HSP90AA1 KANSL1L KCTD5 KMT2C LPA LUC7L3 LZTFL1 MAP3K14 MRPS16 MRPS31 MT1F MTCL3 MTHFSD MZF1 NBPF15 NBPF3 NDUFB8 NSUN4 OTUD6B P3H3 PAGR1 PARG PCBP2 PDHA1 PGP PHF5A PIEZO1 PNISR POLR2J3 POMT1 PPP1R21 PRIM1 PRKRIP1 PRR13 PVRIG RFX8 RILPL2 RMND5A RPLP1 RPLP2 SEC31A SEPTIN7 SFPQ SMG1 SSBP2 TAPBP TGOLN2 TLK2 TMED4 TMSB4Y TMX2 TPM4 TPRG1L TRAPPC3L TRIM61 TRIM73 TSTD1 UBE2D2 UBE2G2 UCHL3 VAMP8 VDAC1 VKORC1L1 VPS9D1 WDR70 ZBED4 ZGPAT ZNF19 ZNF207 ZNF445 ZNF506 ZNF547 ZNF571 ZNF718 ZNF726 ZNF814
Column: 12885_2019_6209_MOESM8_ESM.xlsx-Sheet_1-Unnamed_0
Caption: us to detect 126 fusion transcripts not previously described in T-ALL [20] (Additional file **8**)  Additional file 8: Table S8. Fusion transcripts

Genes (113): ACSF2 ACTA2 ADCY2 ANAPC1 ANOS1 ATXN3 BET1L BOLA2 BRCA1 BRICD5 CALN1 CAPN3 CASS4 CCDC169 CCT6A CDCA3 CDS2 CFAP44 CIDEC CLU COLQ CSNK1E CXXC5 CYB5R5 DDX56 DHX30 DNAJC9 DPY19L2 EMP2 EPS15 F11R FAAH FAM174C FARSB FPGT-TNNI3K FUNDC2 GIGYF2 GNB3 GNG5 GOLGA2 GRIK2 GTF2H5 GUSB HDAC6 HIF1AN HPCAL1 IFIT1 IGFL4 IL11RA IRGQ KIAA0408 KIFC2 KLRD1 KPNA2 L1TD1 LIME1 LMO7 LRRC69 LTO1 MCPH1 METTL21A MT1A MVP NACA NAV3 NBPF1 NSUN5 NUDT14 NUP133 ODF2L PCBP2 PCNX4 PHPT1 PIK3CB PKD2L2 PLCG2 PLEKHA5 PMS2 POLR3A PRR22 REEP3 RPL19 RXYLT1 SEC31B SEPTIN14 SETD5 SGSM3 SHROOM1 SLC39A4 SLC6A20 SMG1 SPATA32 SRD5A1 STAG3 STON1 SUGT1 THOP1 TIMM23B TMEM192 TMEM25 TMEM250 TRAPPC14 TRAPPC2 USP9Y VAMP5 VGLL4 WDR91 WSB2 XRCC2 XRCC6 YIPF6 ZBTB38 ZNF585A
Column: 12885_2019_6209_MOESM8_ESM.xlsx-Sheet_1-Unnamed_1
Caption: us to detect 126 fusion transcripts not previously described in T-ALL [20] (Additional file **8**)  Additional file 8: Table S8. Fusion transcripts

Genes (115): ACAA1 ACAT1 ACSM2A ACTR5 ADSL AJM1 AKAP13 AKR1B15 APOL6 ARMH4 ASL AUH BOLA2 BPTF C1QTNF6 CALCOCO2 CBR4 CCDC137 CCDC144A CCDC169 CCDC18 CHAD CIRBP CTBS DHRS1 DUS3L EHBP1L1 EMC3 EXOSC3 FBXO25 FCRL5 GAL3ST4 GALT GANC GPR158 H4C8 HACL1 HP1BP3 HSP90AA1 KANSL1L KCTD5 KMT2C LOC124903372 LPA LUC7L3 LZTFL1 MAP3K14 MRPS16 MRPS31 MT1F MTCL3 MTHFSD MZF1 NBPF15 NBPF3 NDUFB8 NOTCH2NLA NSUN4 OTUD6B P3H3 PAGR1 PARG PCBP2 PDHA1 PGP PHF5A PIEZO1 PNISR POMT1 PPP1R21 PRIM1 PRKRIP1 PRR13 PVRIG RFX8 RILPL2 RMND5A RPLP1 RPLP2 SEC31A SEPTIN7 SFPQ SMG1 SSBP2 TAPBP TGOLN2 TLK2 TMED4 TMSB4Y TMX2 TPM4 TPRG1L TRAPPC3L TRIM61 TRIM73 TSTD1 UBE2D2 UBE2G2 UCHL3 VAMP8 VDAC1 VKORC1L1 VPS9D1 WDR70 ZBED4 ZGPAT ZNF19 ZNF207 ZNF445 ZNF506 ZNF547 ZNF571 ZNF718 ZNF726 ZNF814
Column: 12885_2019_6209_MOESM8_ESM.xlsx-Sheet_1-Unnamed_8
Caption: us to detect 126 fusion transcripts not previously described in T-ALL [20] (Additional file **8**)  Additional file 8: Table S8. Fusion transcripts

Genes (114): ACSF2 ACTA2 ADCY2 ANAPC1 ANOS1 ATXN3 BET1L BOLA2 BRCA1 BRICD5 CALN1 CAPN3 CASS4 CCDC169 CCT6A CDCA3 CDS2 CFAP44 CIDEC CLU COLQ CSNK1E CXXC5 CYB5R5 DDX56 DHX30 DNAJC9 DPY19L2 EMP2 EPS15 F11R FAAH FAM174C FARSB FPGT-TNNI3K FUNDC2 GIGYF2 GNB3 GNG5 GOLGA2 GRIK2 GTF2H5 GUSB HDAC6 HIF1AN HPCAL1 IFIT1 IGFL4 IL11RA IRGQ KIAA0408 KIFC2 KLRD1 KPNA2 L1TD1 LIME1 LMO7 LRRC69 LTO1 MCPH1 METTL21A MT1A MVP NACA NAV3 NBPF1 NOTCH2NLA NSUN5 NUDT14 NUP133 ODF2L PCBP2 PCNX4 PHPT1 PIK3CB PKD2L2 PLCG2 PLEKHA5 PMS2 POLR3A PRR22 REEP3 RPL19 RXYLT1 SEC31B SEPTIN14 SETD5 SGSM3 SHROOM1 SLC39A4 SLC6A20 SMG1 SPATA32 SRD5A1 STAG3 STON1 SUGT1 THOP1 TIMM23B TMEM192 TMEM25 TMEM250 TRAPPC14 TRAPPC2 USP9Y VAMP5 VGLL4 WDR91 WSB2 XRCC2 XRCC6 YIPF6 ZBTB38 ZNF585A
Column: 12885_2019_6209_MOESM8_ESM.xlsx-Sheet_1-Unnamed_9
Caption: us to detect 126 fusion transcripts not previously described in T-ALL [20] (Additional file **8**)  Additional file 8: Table S8. Fusion transcripts

Genes (295): AAAS ABCA4 ABCF3 ABHD15 ACSM4 AHCTF1 AHNAK2 AKAP11 AKAP8 ALG13 AMER1 ANTXRL APOC3 APOL4 ARHGEF18 ARID1A ARRDC2 ASAP3 ASMTL ATF7IP ATG2B ATXN2 AUNIP AZGP1 BCORL1 BIVM-ERCC5 BPIFB3 BPTF C10orf53 C6 CACNA1E CALR3 CAMP CAMSAP1 CAPN1 CCDC73 CD163L1 CDHR2 CDT1 CEACAM20 CFAP54 CFHR3 CILP CKAP2L CLEC18B CNTN5 COBL COG7 COL1A2 COLGALT2 CPA4 CPAMD8 CPNE3 CPS1 CSF2RB CTCF DACT2 DMKN DNAAF9 DNAJC17 DNM2 DPH1 DUOXA1 EFCAB3 EFL1 ELP4 EMP1 ENG ENTPD1 ETV4 EXD3 EYS FAT1 FAT2 FAT3 FBN1 FBN3 FBXW7 FCGBP FCGR2A FMO2 FN3KRP FOLR3 FOXO3 FPGT FRG2C GAL3ST4 GARIN4 GGN GLG1 GMEB1 GPATCH2L GPD1 GPRIN2 H3-3A HIP1 HIPK1 HRCT1 HRG HS1BP3 HSF1 IGFN1 IKZF2 IL16 IRGC IVD JAK1 JAK3 KCNRG KIAA0586 KIAA1671 KIF21A KLF15 KLHDC3 KMT2D KMT5A KRT7 KRTAP10-1 KRTAP10-4 KRTAP10-7 KRTAP4-1 LAPTM4B LCE1A LIF LIPI LOXHD1 LPO LRRC71 LTBP3 MAD2L2 MAGEA1 MAGIX MANEA MAP2K3 MAP4K5 MAZ MC2R MDK MED24 METTL17 MGME1 MIA2 MICALL2 MISP MMAB MRGPRG MROH8 MRPL32 MT1M MUC17 MUC3A MYBBP1A NCF2 NDUFA10 NECAB3 NEK3 NFKBIE NIPA1 NIPBL NLRP5 NOTCH1 NPIPB15 NRAP NRDC NRIP1 NTN3 NUDT19 NUP188 NUP50 NYAP1 OBSCN OBSL1 OCA2 OLFML1 OPRK1 OR11G2 OR4C46 OR51A4 OR51T1 OR52D1 OR5H15 OR5M3 OR8S1 OSBPL9 OTUD7B PABPC1 PABPC3 PADI3 PAMR1 PCDHB4 PCSK5 PDHA2 PHF6 PIK3C2G PKHD1 PKP2 PKP3 PLCL1 POGLUT3 PPP1R26 PPP2R1B PRICKLE3 PRUNE2 PSKH1 PSKH2 PSME1 PTPN14 PTPN7 PTTG2 QTMAN RAB40A RBM19 RBM33 RBMX RGL3 RHBG RIC8B RNASEL RNF113B RNF17 RP1L1 RPAP2 RPL3L SBF1 SCRN2 SEC14L3 SEL1L3 SERPINB10 SERPINB11 SH2D5 SHANK2 SHD SHISA5 SIDT1 SIRAL2 SLC26A11 SLC36A1 SLCO4A1 SLIT2 SPATA31H1 SPDL1 SPNS2 SRGAP2 SSTR4 STAG3 STYXL2 SUSD2 SVEP1 SYT17 TACC2 TBC1D32 TCF25 TEP1 TFR2 TGM6 TM6SF1 TMEM131L TMEM186 TMEM240 TMEM43 TNFRSF13C TPCN1 TPCN2 TPTE TPTE2 TRAP1 TRIP11 TRMT13 TSR1 TYRP1 TYW1B UBA7 UGGT2 UMAD1 UNC13B UNC5CL UNKL USP25 USP6 VPS13A WDR13 WDR20 WEE1 WT1 XKR9 ZBED4 ZBTB1 ZDHHC11 ZDHHC11B ZDHHC8 ZMAT1 ZNF181 ZNF302 ZNF717 ZNF763
Column: 12885_2019_6209_MOESM2_ESM.xlsx-Sheet_1-Unnamed_0
Caption: from the Database for Annotation, Visualization and Integrated Discovery (DAVID) Bioinformatics Resources 6.8 (https://david.ncifcrf.gov/) [**2**]  Additional file 2: Table S2. WES annotation process

Genes (294): AAAS ABCA4 ABCF3 ABHD15 ACSM4 AHCTF1 AHNAK2 AKAP11 AKAP8 ALG13 AMER1 ANTXRL APOC3 APOL4 ARHGEF18 ARID1A ARRDC2 ASAP3 ASMTL ATF7IP ATG2B ATXN2 AUNIP AZGP1 BCORL1 BIVM-ERCC5 BPIFB3 BPTF C10orf53 C6 CACNA1E CALR3 CAMP CAMSAP1 CAPN1 CCDC73 CD163L1 CDHR2 CDT1 CEACAM20 CFAP54 CFHR3 CILP CKAP2L CLEC18B CNTN5 COBL COG7 COL1A2 COLGALT2 CPA4 CPAMD8 CPNE3 CPS1 CSF2RB CTCF DACT2 DMKN DNAAF9 DNAJC17 DNM2 DPH1 DUOXA1 EFCAB3 EFL1 ELP4 EMP1 ENG ENTPD1 ETV4 EXD3 EYS FAT1 FAT2 FAT3 FBN1 FBN3 FBXW7 FCGBP FCGR2A FMO2 FN3KRP FOLR3 FOXO3 FPGT FRG2C GAL3ST4 GARIN4 GGN GLG1 GMEB1 GPATCH2L GPD1 GPRIN2 H3-3A HIP1 HIPK1 HRCT1 HRG HS1BP3 HSF1 IGFN1 IKZF2 IL16 IRGC IVD JAK1 JAK3 KCNRG KIAA0586 KIAA1671 KIF21A KLF15 KLHDC3 KMT2D KMT5A KRT7 KRTAP10-1 KRTAP10-4 KRTAP10-7 KRTAP4-1 LAPTM4B LCE1A LIF LIPI LOXHD1 LPO LRRC71 LTBP3 MAD2L2 MAGEA1 MAGIX MANEA MAP2K3 MAP4K5 MAZ MC2R MDK MED24 METTL17 MGME1 MIA2 MICALL2 MISP MMAB MRGPRG MROH8 MRPL32 MT1M MUC17 MUC3A MYBBP1A NCF2 NDUFA10 NECAB3 NEK3 NFKBIE NIPA1 NIPBL NLRP5 NOTCH1 NPIPB15 NRAP NRDC NRIP1 NTN3 NUDT19 NUP188 NUP50 NYAP1 OBSCN OBSL1 OCA2 OLFML1 OPRK1 OR11G2 OR4C46 OR51A4 OR51T1 OR52D1 OR5H15 OR5M3 OR8S1 OSBPL9 OTUD7B PABPC1 PABPC3 PADI3 PAMR1 PCDHB4 PCSK5 PDHA2 PHF6 PIK3C2G PKHD1 PKP2 PKP3 PLCL1 POGLUT3 PPP1R26 PPP2R1B PRICKLE3 PRUNE2 PSKH1 PSKH2 PSME1 PTPN14 PTPN7 PTTG2 QTMAN RAB40A RBM19 RBM33 RBMX RGL3 RHBG RIC8B RNASEL RNF113B RNF17 RP1L1 RPAP2 RPL3L SBF1 SCRN2 SEC14L3 SEL1L3 SERPINB10 SERPINB11 SH2D5 SHANK2 SHD SHISA5 SIDT1 SIRAL2 SLC26A11 SLC36A1 SLCO4A1 SLIT2 SPATA31H1 SPDL1 SPNS2 SRGAP2 SSTR4 STAG3 SUSD2 SVEP1 SYT17 TACC2 TBC1D32 TCF25 TEP1 TFR2 TGM6 TM6SF1 TMEM131L TMEM186 TMEM240 TMEM43 TNFRSF13C TPCN1 TPCN2 TPTE TPTE2 TRAP1 TRIP11 TRMT13 TSR1 TYRP1 TYW1B UBA7 UGGT2 UMAD1 UNC13B UNC5CL UNKL USP25 USP6 VPS13A WDR13 WDR20 WEE1 WT1 XKR9 ZBED4 ZBTB1 ZDHHC11 ZDHHC11B ZDHHC8 ZMAT1 ZNF181 ZNF302 ZNF717 ZNF763
Column: 12885_2019_6209_MOESM2_ESM.xlsx-Sheet_1-Unnamed_1
Caption: from the Database for Annotation, Visualization and Integrated Discovery (DAVID) Bioinformatics Resources 6.8 (https://david.ncifcrf.gov/) [**2**]  Additional file 2: Table S2. WES annotation process

Genes (699): AAAS AAMP ABCA4 ABCF3 ABHD15 ACAD11 ACOT2 ACSM4 ADAMTS1 ADCK5 ADIPOQ ADRA2B AGMAT AHCTF1 AHNAK2 AKAP11 AKAP8 AKAP9 ALG13 ALMS1 ALPG AMER1 ANGPT4 ANKRD12 ANKRD17 ANKRD18A ANKRD30A ANKRD30B ANKRD35 ANKRD36 ANKRD36C ANTXRL AOC1 APOB APOC3 APOL4 ARFGEF2 ARHGAP21 ARHGDIB ARHGEF18 ARID1A ARK2N ARMC9 ARRDC2 ASAP3 ASIC3 ASMTL ASPN ASTN1 ATF7IP ATG2B ATN1 ATOSA ATP13A1 ATXN1 ATXN2 ATXN3 AUNIP AVPR1B BCORL1 BIVM-ERCC5 BMP8A BPIFB3 BPTF BRD9 BUB1B-PAK6 C10orf53 C1GALT1 C1QTNF9 C21orf58 C6 C9orf85 CACNA1E CALR3 CAMP CAMSAP1 CAND2 CAPN1 CARD14 CATSPER2 CATSPERG CBX7 CCDC154 CCDC157 CCDC50 CCDC54 CCDC73 CD163L1 CD1B CD22 CD33 CDC25B CDH10 CDH5 CDHR2 CDK11A CDKAL1 CDRT15 CDT1 CEACAM20 CEBPA CENPC CEP126 CFAP251 CFAP54 CFHR3 CGAS CHIT1 CILP CIMIP2C CKAP2L CLCNKA CLDN23 CLDND2 CLEC18B CNIH4 CNNM1 CNR2 CNTN5 COBL COG3 COG7 COL12A1 COL17A1 COL1A2 COL23A1 COL6A1 COLGALT2 COPG1 COPRS CPA4 CPAMD8 CPNE3 CPQ CPS1 CPT1C CPVL CRYBG2 CSF2RB CSGALNACT1 CSNK2A3 CTCF CTCFL CTNNAL1 CTSA CTSC CUL7 CXCL2 CYLC1 CYP2A7 CYP2B6 CYP4A22 CYYR1 DACH1 DACT2 DBX2 DCLK2 DDX25 DDX51 DHRSX DHX34 DHX57 DLC1 DNAAF9 DNAH5 DNAJC17 DNHD1 DNM2 DOCK2 DPH1 DSG2 DUOXA1 DUSP5 EFCAB3 EFL1 ELP4 EMP1 ENG ENO4 ENTPD1 ENTR1 EP400 EPRS1 ERCC5 ETV4 EXD3 EYS FAM124A FAM171B FAM174A FAM50B FAM78A FAT1 FAT2 FAT3 FBLN2 FBN1 FBN3 FBXW7 FCGBP FCGR2A FCGR3A FCHO2 FMNL1 FMO2 FN3KRP FNDC11 FOLR3 FOXE1 FOXO3 FPGT FRG2C FRZB FSIP2 FUT6 GABRP GAL3ST4 GARIN4 GARNL3 GDF5 GDPGP1 GGN GLG1 GLRA3 GMEB1 GPAT2 GPD1 GPR162 GPRIN2 GRAP2 GRIP1 GRIPAP1 GRM6 H3-3A HABP2 HAP1 HASPIN HCAR2 HCAR3 HIP1 HIPK1 HIVEP2 HRCT1 HRG HS1BP3 HSD17B12 HSF1 HSPA12B HSPA6 HTT ICA1L IFNL2 IFNL3 IFT70A IGFN1 IL16 INO80E IPO5 IQCN IRF2BP2 IRGC ISCU ITGA7 JAK1 JAK3 KCNJ12 KCNN3 KCNRG KCTD19 KDM4E KDM6B KIAA0586 KIAA1210 KIAA1671 KIF21A KIF23 KIF27 KLF14 KLF15 KLHDC3 KLHL31 KLHL38 KLRC2 KMT2D KMT2E KNCN KRT4 KRT5 KRT6B KRT7 KRT80 KRTAP10-1 KRTAP10-4 KRTAP10-5 KRTAP10-7 KRTAP12-2 KRTAP4-1 KRTAP5-7 KRTAP9-1 LAMP1 LANCL3 LARS1 LCE1A LCE5A LCT LEFTY1 LIAT1 LIF LIPA LIPI LNP1 LNX2 LOXHD1 LPO LRATD2 LRRC71 LSG1 LTBP3 LUC7L3 LURAP1L LYSMD4 MADCAM1 MAGEA1 MAGEC1 MAGI1 MAGIX MAML1 MAN2A2 MAP2 MAP2K3 MAP4K5 MARK3 MAZ MB21D2 MC2R MCOLN1 MDN1 MED13L MED30 MELK METTL15 METTL17 METTL2B MGME1 MIA2 MICAL1 MICAL3 MICALL2 MIMS2 MISP MKI67 MLXIP MMAB MOCOS MPDZ MRGPRG MROH8 MRPL32 MSH3 MT1M MTCL1 MTRF1L MUC16 MUC17 MUC3A MUC5AC MYBBP1A MYG1 MYO10 NAIF1 NANOGP8 NCF2 NCOA2 NCOA3 NCOA4 NCOA6 NCOR2 NDUFA10 NECAB3 NEFH NEK3 NEURL4 NFKBIE NFRKB NIPA1 NIPBL NLRC3 NLRC5 NLRP5 NLRP6 NME8 NOP9 NOS3 NOTCH1 NPIPB15 NR5A2 NRAP NRDC NRIP1 NT5DC4 NTN3 NUDT19 NUP107 NUP153 NUP188 NUP50 NYAP1 OBP2A OBSCN OBSL1 OCA2 OLFML1 OPALIN OPRK1 OR10G2 OR10G4 OR10G7 OR10G9 OR11G2 OR1S2 OR2G2 OR2T34 OR4C13 OR4C46 OR51A2 OR51A4 OR51M1 OR51T1 OR52D1 OR52I1 OR5H15 OR5M3 OR8S1 OSBPL9 OTUD7B PABPC1 PABPC3 PABPN1L PADI3 PAK6 PALLD PAMR1 PAPPA2 PARP14 PARP16 PARP4 PARS2 PATJ PCDHA9 PCDHAC1 PCDHB3 PCDHB4 PCM1 PCNT PDCD6IP PDCD7 PDE4DIP PDHA2 PDPR PHF6 PIGK PIK3C2G PKDREJ PKHD1 PKP2 PKP3 PLCL1 PLEKHA7 PLIN4 PLK1 POGLUT3 POLD3 POLQ PPARGC1B PPP1R26 PPP2R1B PPP2R3A PRAG1 PRAMEF2 PRAMEF20 PRG3 PRKCSH PRKD1 PRODH2 PRSS16 PRSS3 PRSS36 PRUNE2 PSD3 PSG3 PSG7 PSKH1 PSKH2 PSME1 PTGFRN PTPN13 PTPN14 PTPN23 PTPN7 PTPRH PTPRO PTPRQ PTRH1 PTTG2 PXK PZP QTMAN R3HCC1L RAB11FIP2 RAB40A RAD54L2 RAI1 RASGEF1B RBL1 RBM19 RBM33 RBM7 RBMX RBMXL3 RDH8 REDIC1 RELCH REP15 RGL3 RHBG RHCE RIC8B RIF1 RNASEL RNF113B RNF17 RP1L1 RPAP2 RPL10 RPL14 RPL3L RYR3 SALL2 SAMD9L SBF1 SCRN2 SCUBE1 SDK2 SDR39U1 SEL1L3 SEMA4D SERINC1 SERPINB10 SERPINB11 SH2D5 SH3PXD2B SHD SHISA5 SHISAL2B SIDT1 SIGLEC10 SIRAL2 SKIDA1 SLC26A11 SLC29A3 SLC35G6 SLC39A4 SLC5A10 SLC6A17 SLC9C1 SLCO4A1 SLIT2 SLITRK5 SNRPD2 SOHLH1 SPANXB1 SPANXN3 SPATA31H1 SPDL1 SPINT1 SPNS2 SRCAP SRGAP2 SSTR4 STAG3 STAT5B STKLD1 SUSD2 SVEP1 SYNE2 TACC2 TAF1L TAF3 TANC1 TBC1D10B TBC1D32 TBX18 TBX2 TCF15 TCF25 TCN1 TENM4 TENT5A TEP1 TET2 TFR2 TGM6 THBS4 THNSL2 TIMM23B TM6SF1 TMCO4 TMEM131L TMEM186 TMEM240 TMEM43 TMT1B TNFRSF13C TNIP3 TP53 TP53BP1 TPCN1 TPCN2 TPPP3 TPSB2 TPSD1 TPTE TPTE2 TRAP1 TREM1 TRIP11 TRMT13 TSC1 TSR1 TTLL9 TTN TYRP1 TYW1B UBA7 UBXN11 UGGT2 UGT1A7 UGT2B28 UGT2B4 UMAD1 UMODL1 UNC13B UNC5CL UNKL URGCP URI1 USF3 USP25 USP6 VCAM1 VN1R4 VPS13A VWA2 VWA3A WASF2 WDR13 WDR20 WEE1 WRN WT1 XKR3 XKR9 XYLB ZAN ZBED4 ZBTB1 ZC3H11B ZC3H3 ZCCHC8 ZDHHC11 ZDHHC11B ZDHHC20 ZDHHC8 ZFHX3 ZMAT1 ZNF181 ZNF2 ZNF234 ZNF283 ZNF302 ZNF358 ZNF366 ZNF414 ZNF440 ZNF443 ZNF444 ZNF479 ZNF518B ZNF609 ZNF629 ZNF679 ZNF701 ZNF717 ZNF773 ZNF780A ZNF786 ZNF831 ZNF91 ZXDB
Column: 12885_2019_6209_MOESM10_ESM.xls-Sheet1-Unnamed_3
Caption: according to Ensembl classification and (iii) affectation of canonical or unknown isoforms (Additional file **10**)  Additional file 10: Table S10. Gene variants selected for PanDrugs

Genes (700): AAAS AAMP ABCA4 ABCF3 ABHD15 ACAD11 ACOT2 ACSM4 ADAMTS1 ADCK5 ADIPOQ ADRA2B AGMAT AHCTF1 AHNAK2 AKAP11 AKAP8 AKAP9 ALG13 ALMS1 ALPG AMER1 ANGPT4 ANKRD12 ANKRD17 ANKRD18A ANKRD30A ANKRD30B ANKRD35 ANKRD36 ANKRD36C ANTXRL AOC1 APOB APOC3 APOL4 ARFGEF2 ARHGAP21 ARHGDIB ARHGEF18 ARID1A ARK2N ARMC9 ARRDC2 ASAP3 ASIC3 ASMTL ASPN ASTN1 ATF7IP ATG2B ATN1 ATOSA ATP13A1 ATXN1 ATXN2 ATXN3 AUNIP AVPR1B BCORL1 BIVM-ERCC5 BMP8A BPIFB3 BPTF BRD9 C10orf53 C1GALT1 C1QTNF9 C21orf58 C6 C9orf85 CACNA1E CALR3 CAMP CAMSAP1 CAND2 CAPN1 CARD14 CATSPER2 CATSPERG CBX7 CCDC154 CCDC157 CCDC50 CCDC54 CCDC73 CD163L1 CD1B CD22 CD33 CDC25B CDH10 CDH5 CDHR2 CDK11A CDKAL1 CDRT15 CDT1 CEACAM20 CEBPA CENPC CEP126 CFAP251 CFAP54 CFHR3 CGAS CHIT1 CILP CIMIP2C CKAP2L CLCNKA CLDN23 CLDND2 CLEC18B CNIH4 CNNM1 CNR2 CNTN5 COBL COG3 COG7 COL12A1 COL17A1 COL1A2 COL23A1 COL6A1 COLGALT2 COPG1 COPRS CPA4 CPAMD8 CPNE3 CPQ CPS1 CPT1C CPVL CRYBG2 CSF2RB CSGALNACT1 CSNK2A3 CTCF CTCFL CTNNAL1 CTSA CTSC CUL7 CXCL2 CYLC1 CYP2A7 CYP2B6 CYP4A22 CYYR1 DACH1 DACT2 DBX2 DCLK2 DDX25 DDX51 DHRSX DHX34 DHX57 DLC1 DNAAF9 DNAH5 DNAJC17 DNHD1 DNM2 DOCK2 DPH1 DSG2 DUOXA1 DUSP5 EFCAB3 EFL1 ELP4 EMP1 ENG ENO4 ENTPD1 ENTR1 EP400 EPRS1 ERCC5 ETV4 EXD3 EYS FAM124A FAM171B FAM174A FAM50B FAM78A FAT1 FAT2 FAT3 FBLN2 FBN1 FBN3 FBXW7 FCGBP FCGR2A FCGR3A FCHO2 FMNL1 FMO2 FN3KRP FNDC11 FOLR3 FOXE1 FOXO3 FPGT FRG2C FRZB FSIP2 FUT6 GABRP GAL3ST4 GARIN4 GARNL3 GDF5 GDPGP1 GGN GLG1 GLRA3 GMEB1 GPAT2 GPD1 GPR162 GPRIN2 GRAP2 GRIP1 GRIPAP1 GRM6 H2BC6 H3-3A HABP2 HAP1 HASPIN HCAR2 HCAR3 HIP1 HIPK1 HIVEP2 HRCT1 HRG HS1BP3 HSD17B12 HSF1 HSPA12B HSPA6 HTT ICA1L IFNL2 IFNL3 IFT70A IGFN1 IL16 INO80E IPO5 IQCN IRF2BP2 IRGC ISCU ITGA7 JAK1 JAK3 KCNJ12 KCNN3 KCNRG KCTD19 KDM4E KDM6B KIAA0586 KIAA1210 KIAA1671 KIF21A KIF23 KIF27 KLF14 KLF15 KLHDC3 KLHL31 KLHL38 KLRC2 KMT2D KMT2E KNCN KRT4 KRT5 KRT6B KRT7 KRT80 KRTAP10-1 KRTAP10-4 KRTAP10-5 KRTAP10-7 KRTAP12-2 KRTAP4-1 KRTAP5-7 KRTAP9-1 LAMP1 LANCL3 LARS1 LCE1A LCE5A LCT LEFTY1 LIAT1 LIF LIPA LIPI LNP1 LNX2 LOXHD1 LPO LRATD2 LRRC71 LSG1 LTBP3 LUC7L3 LURAP1L LYSMD4 MADCAM1 MAGEA1 MAGEC1 MAGI1 MAGIX MAML1 MAN2A2 MAP2 MAP2K3 MAP4K5 MARK3 MAZ MB21D2 MC2R MCOLN1 MDN1 MED13L MED30 MELK METTL15 METTL17 METTL2B MGME1 MIA2 MICAL1 MICAL3 MICALL2 MIMS2 MISP MKI67 MLXIP MMAB MOCOS MPDZ MRGPRG MROH8 MRPL32 MSH3 MT1M MTCL1 MTRF1L MUC16 MUC17 MUC3A MUC5AC MYBBP1A MYG1 MYO10 NAIF1 NANOGP8 NCF2 NCOA2 NCOA3 NCOA4 NCOA6 NCOR2 NDUFA10 NECAB3 NEFH NEK3 NEURL4 NFKBIE NFRKB NIPA1 NIPBL NLRC3 NLRC5 NLRP5 NLRP6 NME8 NOP9 NOS3 NOTCH1 NPIPB15 NR5A2 NRAP NRDC NRIP1 NT5DC4 NTN3 NUDT19 NUP107 NUP153 NUP188 NUP50 NYAP1 OBP2A OBSCN OBSL1 OCA2 OLFML1 OPALIN OPRK1 OR10G2 OR10G4 OR10G7 OR10G9 OR11G2 OR1S2 OR2G2 OR2T34 OR4C13 OR4C46 OR51A2 OR51A4 OR51M1 OR51T1 OR52D1 OR52I1 OR5H15 OR5M3 OR8S1 OSBPL9 OTUD7B PABPC1 PABPC3 PABPN1L PADI3 PALLD PAMR1 PAPPA2 PARP14 PARP16 PARP4 PARS2 PATJ PCDHA9 PCDHAC1 PCDHB3 PCDHB4 PCM1 PCNT PDCD6IP PDCD7 PDE4DIP PDHA2 PDPR PHF6 PIGK PIK3C2G PKDREJ PKHD1 PKP2 PKP3 PLCL1 PLEKHA7 PLIN4 PLK1 POGLUT3 POLD3 POLQ PPARGC1B PPP1R26 PPP2R1B PPP2R3A PRAG1 PRAMEF2 PRAMEF20 PRG3 PRKCSH PRKD1 PRODH2 PRSS16 PRSS3 PRSS36 PRUNE2 PSD3 PSG3 PSG7 PSKH1 PSKH2 PSME1 PTGFRN PTPN13 PTPN14 PTPN23 PTPN7 PTPRH PTPRO PTPRQ PTRH1 PTTG2 PXK PZP QTMAN R3HCC1L RAB11FIP2 RAB40A RAD54L2 RAI1 RASGEF1B RBL1 RBM19 RBM33 RBM7 RBMX RBMXL3 RDH8 REDIC1 RELCH REP15 RGL3 RHBG RHCE RIC8B RIF1 RNASEL RNF113B RNF17 RP1L1 RPAP2 RPL10 RPL14 RPL3L RYR3 SALL2 SAMD9L SARS1 SBF1 SCRN2 SCUBE1 SDK2 SDR39U1 SEL1L3 SEMA4D SERINC1 SERPINB10 SERPINB11 SH2D5 SH3PXD2B SHD SHISA5 SHISAL2B SIDT1 SIGLEC10 SIRAL2 SKIDA1 SLC26A11 SLC29A3 SLC35G6 SLC39A4 SLC5A10 SLC6A17 SLC9C1 SLCO4A1 SLIT2 SLITRK5 SNRPD2 SOHLH1 SPANXB1 SPANXN3 SPATA31H1 SPDL1 SPINT1 SPNS2 SRCAP SRGAP2 SSTR4 STAG3 STAT5B STKLD1 STYXL2 SUSD2 SVEP1 SYNE2 TACC2 TAF1L TAF3 TANC1 TBC1D10B TBC1D32 TBX18 TBX2 TCF15 TCF25 TCN1 TENM4 TENT5A TEP1 TET2 TFR2 TGM6 THBS4 THNSL2 TIMM23B TM6SF1 TMCO4 TMEM131L TMEM186 TMEM240 TMEM43 TMT1B TNFRSF13C TNIP3 TP53 TP53BP1 TPCN1 TPCN2 TPPP3 TPSB2 TPSD1 TPTE TPTE2 TRAP1 TREM1 TRIP11 TRMT13 TSC1 TSR1 TTLL9 TTN TYRP1 TYW1B UBA7 UBXN11 UGGT2 UGT1A7 UGT2B28 UGT2B4 UMAD1 UMODL1 UNC13B UNC5CL UNKL URGCP URI1 USF3 USP25 USP6 VCAM1 VN1R4 VPS13A VWA2 VWA3A WASF2 WDR13 WDR20 WEE1 WRN WT1 XKR3 XKR9 XYLB ZAN ZBED4 ZBTB1 ZC3H11B ZC3H3 ZCCHC8 ZDHHC11 ZDHHC11B ZDHHC20 ZDHHC8 ZFHX3 ZMAT1 ZNF181 ZNF2 ZNF234 ZNF283 ZNF302 ZNF358 ZNF366 ZNF414 ZNF440 ZNF443 ZNF444 ZNF479 ZNF518B ZNF609 ZNF629 ZNF679 ZNF701 ZNF717 ZNF773 ZNF780A ZNF786 ZNF831 ZNF91 ZXDB
Column: 12885_2019_6209_MOESM10_ESM.xls-Sheet1-Unnamed_9
Caption: according to Ensembl classification and (iii) affectation of canonical or unknown isoforms (Additional file **10**)  Additional file 10: Table S10. Gene variants selected for PanDrugs

Genes (160): ACTR5 ADAT2 ADRM1 AFF3 AKAP11 ANAPC16 ANKRD36C ANTXR2 ANXA2 ARAP2 ARMH1 B2M BIRC6 BRD8 CCDC136 CD3D CD47 CD99 CENPU CFAP44 CHD1L CHD3 CNOT6 CNTRL COL24A1 CRBN CREBZF CSMD1 CTBP1 DDX3X DDX3Y DENND2D DGKA DNAJA2 DNTT DPEP1 DRAM2 DUT EDEM1 EEF1A1 EMID1 EPHB6 ERAP2 FBRSL1 FLT3 FTO FUBP1 GAS2 GGNBP2 GIMAP2 GTF3A HERC1 HERC2 HES4 HMGB1 HNRNPA2B1 HNRNPF HNRNPK HP1BP3 HSP90AB1 IQCB1 ISG20 ITSN2 KMT2D LDB1 LSP1 LUC7L3 MACROH2A1 MAD1L1 MBOAT1 MCM7 MEA1 MRPL18 MRPS9 MYO15B MYO18A MYO18B MYO7B N4BP2L2 NBEAL2 NDST3 NEK7 NISCH NOL11 NTNG2 NUCB2 NUCLEOLIN OGA PAXX PDIA6 PGGHG PHIP PLXND1 PNISR PRKAR1B PRMT7 PRPF38B PRPF40A PRRC2C PSMA5 PSME1 PTMA QSOX2 RBM26 RBM48 RCBTB2 RFX8 RHEX RNF44 RPL3 RPL37 RPL41 RPLP2 RPS21 RPS29 RPS5 RPS6 RPS7 S100A8 SEC16A SEPTIN6 SF3B1 SHANK3 SLC35E2B SLC44A1 SMIM24 SMOX SPG7 SPTAN1 SRSF5 SRSF7 SSBP2 STX2 SUB1 TARBP1 TASP1 TBCD TCF7 TESPA1 TFRC TMA7 TMX3 TPM2 TPP2 TRAF5 TTC3 UBA7 UBE2L3 UHRF2 VIPR2 VLDLR VPS13C WASHC1 YPEL5 YTHDC1 ZAP70 ZBTB35 ZFAND5 ZNF514 ZNF783
Column: 12885_2019_6209_MOESM9_ESM.xlsx-Sheet_1-Unnamed_14
Caption: might also have negative implications due to the loss of critical domains (Additional file **9**)  Additional file 9: Table S9. Alternative Splicing Variants

Genes (28): ARID1A CDH5 CEBPA CNTN5 CSF2RB CYP2B6 DLC1 EMP1 FCGR3A HASPIN HIP1 JAK1 JAK3 MAP2K3 MAP4K5 MSH3 MUC16 NCOA3 NIPBL NOS3 NUP153 PKHD1 RBL1 STAT5B TP53 TRIP11 TSC1 WEE1
Column: 12885_2019_6209_MOESM11_ESM.xls-Mutations-Unnamed_17
Caption: suggested by PanDrugs thus supporting the reliability of this bioinformatics application (see Additional file **11**)  Additional file 11: Table S 11. Therapies. Mutations. Deregulation UP. Deregulation DOWN

Paper: PMC6815385
